Paper: PMC8613103
Gene lists read by software from the paper's tables and supplementary files (Rummagene). Names were converted to human gene symbols, whatever the organism studied; row order is not kept.

Column: 13428_2021_Article_1587.nxml--Name
Caption: discrete distributions that were severely skewed, platy- and leptokurtic or zero-inflated (distributions D0–D9, Table **1**)  Description of the ten simulated distributions of the independent variable Y and the predictor XD0D1D2D3D4D5D6D7D8D9
Genes (6): MAB21L3, DIO3, ACKR2, UBA7, CENPX, DIO2
